Paper: PMC4459455
Gene lists read by software from the paper's tables and supplementary files (Rummagene). Names were converted to human gene symbols, whatever the organism studied; row order is not kept.

Column: 12870_2015_Article_496.pdf-7-C2
Genes (6): C2, C3, C4A, C5, C7, C9
